Paper: PMC2820534
Source: Rummagene, which extracts columns of genes from supplementary tables. Genes are given as human symbols even where the study used another organism, and not in the table's order.

Column: ppat.1000767.s021.xls-Sheet2-Table_S5
Caption: (e.g. XRN1, Lsm1-7, DCP1 and 2, UPF1-3) are readily identified in the annotated genome (**Table S5**)  The Plasmodium falciparum and P. berghei complement of proteins involved in RNA degradation(0.04 MB XLS)  Click here for additional data file
Genes (22): CCR4 CLCN5 CNOT1 CNOT2 CNOT3 CNOT4 CNOT9 DCP2 EDC3 EDC4 LSM1 LSM2 LSM3 LSM4 LSM5 LSM6 LSM7 PARN SKIC3 UPF1 UPF2 UPF3A
